Paper: PMC6154773
Gene lists read by software from the paper's tables and supplementary files (Rummagene). Names were converted to human gene symbols, whatever the organism studied; row order is not kept.

Column: main.nxml--Gene
Caption: normalized to the expression levels of GAPDH. The RT-qPCR primer sequences are shown in **Table 1**  RT-PCR primers usedIL-1βIL-6IL-17TNF-αIFN-γMCP-1IL-4IL-10IL-13GAPDH
Genes (7): CCL2, GAPDH, IL10, IL13, IL17A, IL4, IL6
